Paper: PMC13336488
Gene lists read by software from the paper's tables and supplementary files (Rummagene). Names were converted to human gene symbols, whatever the organism studied; row order is not kept.

Column: ADVS-9999-e76031-s002.docx-0-TARGET_NAME; ADVS-13-e76031-s005.docx-0-TARGET_NAME
Genes (14): ATR, NANOG, MMP14, BBC3, MMP3, ABCB1, ERCC1, VEGFA, XRCC3, TP53, CXCL8, MMP13, BAX, FANCD2
